Paper: PMC9745938
Gene lists read by software from the paper's tables and supplementary files (Rummagene). Names were converted to human gene symbols, whatever the organism studied; row order is not kept.

Column: 12979_2022_321_MOESM3_ESM.docx-0-Markers
Caption: next investigated the expression of activation molecules (HLA-DR and CD88), and adhesion molecules (CD29, CD**1**)  Additional file 3
Genes (9): BTLA, C5AR1, CCR2, CD160, CD200R1, CX3CR1, ITGB1, SELL, TIGIT
